Paper: PMC4077767
Gene lists read by software from the paper's tables and supplementary files (Rummagene). Names were converted to human gene symbols, whatever the organism studied; row order is not kept.

Column: pone.0101286.s005.docx-0-Gene
Caption: carried out on an Applied Biosystems 7300 machine. Primers for PCR are described in **Table S2**  PCR Primers. Primers used for RTPCR.(DOCX)  Click here for additional data file
Genes (5): BCL2L2, BCL2L1, ACTB, BID, BCL2L11
